Paper: PMC10014230
Gene lists read by software from the paper's tables and supplementary files (Rummagene). Names were converted to human gene symbols, whatever the organism studied; row order is not kept.

Column: main.nxml-Table_1-Gene_target_POI
Genes (8): EGFR PTK2 BRAF KRAS SOS1 PTPN11 STAT3 ALK
